Source: Rummagene, which extracts columns of genes from supplementary tables. Genes are given as human symbols even where the study used another organism, and not in the table's order.

Genes (1241): IGF2R, WDR44, MEIS2, GALNT3, NAALADL2, SBF1, IDH1, KLF9, KCTD20, KIAA1549, PPP1R14C, NR4A2, IGSF3, DGKQ, HTRA3, USP48, NCAM1, BEAN1, EEA1, RNMT, HECW1, POC1B, ABI2, PIP4K2A, ADRA2B, PDCD10, RHOB, STYX, GALNT1, DIO2, ELMOD2, TNXB, YY1, BRWD1, DORIP1, AP3S1, HDAC9, SLC7A6, LMBR1L, DAG1, CCNJL, MARCHF6, CCDC120, SPCS3, UBE2F, BDP1, WDFY3, RAB8A, SNX2, ANKHD1, RASGEF1A, SETD7, ACTN1, ACAP2, PLCG1, PEX5L, NHSL3, ZBTB18, SGK3, SHOC2, MTDH, SSH1, GPT2, GAN, SLC38A7, PAPOLB, STIM2, PPP3R1, CADM1, SRSF7, ATAD2B, SPHKAP, CEP41, MARCHF8, SOX12, SIAH2, RANBP10, YWHAG, PDP2, TMEM121, SETD3, CRKL, MAT2A, GPR161, NECAP1, MSANTD3-TMEFF1, THBS2, PIEZO2, KCTD16, VKORC1L1, FZD2, GPCPD1, BTBD10, GTF2H1, ANKRD17, TTBK1, ATP2B1, LIMCH1, COTL1, ABL2, UBAC1, GABRB1, NCS1, TNPO1, UNC5D, SFMBT1, SLC7A10, TTPA, HYCC2, EPC2, ZBTB41, UGT8, PIGV, ZNF608, RAI14, ZCCHC14, ITGB3, MARCKS, RABGAP1L, OSBPL8, RCC2, ARIH1, GALNT2, SOX9, PITPNM2, NEUROD6, RNF44, SMAD1, SMAP1, ITGA8, RWDD4, SNX16, ADAM10, CAMKK2, LPP, GADD45GIP1, NHLH2, IRF2BP2, PRRT2, OCLN, FXR1, TTC39A, TAB3, GATM, PLPPR4, AGO3, NEUROD1, FYCO1, HCFC2, FIGN, SDK2, GRB10, FBXL20, HSPA5, NEURL1B, SSX2IP, CCDC6, MEF2D, BRWD3, PI4K2B, ZNF507, PPP3CA, YPEL5, HIPK1, STK35, SETD9, CALCR, PBRM1, KSR1, PHETA1, PFN2, NSUN3, POLR3E, THAP12, NAV3, XPR1, COG5, ZBTB7A, CHD9, RBM12, MSI2, HDIP1, SAMTOR, LATS2, NALF1, TRIM9, TRIM33, TNFRSF8, GPR157, SAMD8, INSIG2, MBNL2, ARHGEF3, MTCL3, MACROH2A1, ZFP36L2, HOXB4, GJC2, NFIB, MICAL1, ACSBG1, VPS53, AFF3, RLIM, PITPNM3, ARL15, CMTM4, NOVA1, PHACTR2, WASL, KPNA3, GRHL1, ITSN1, LARGE1, ROR1, GLCE, LIFR, ELFN2, BNC1, SPTSSB, P4HA2, RARG, RFX7, TSPAN33, KRAS, PITX1, TMEM181, CCDC97, GOLGA1, LRRC40, GPR63, ALPK3, CMPK2, ARID4B, RGL1, SLC35F3, CELSR3, GMEB2, MIER3, FAP, ADGRL3, NKX2-2, GNPDA1, FAM131B, RAB10, ARFGEF3, DTNA, MCTS1, TAOK1, C3orf18, LGI1, PLPP6, GPD1L, SNX27, COPS7B, FYN, PON2, CHST2, FYTTD1, CNKSR2, SACK1F, ADGRA3, NFIA, PDGFRB, REEP3, RPA1, HNRNPUL2, DLL4, CCZ1B, MAP3K21, CEP85L, SCN2A, TBC1D10B, ZDHHC17, CCNT2, SLC30A4, KDSR, CPNE8, ATP8B2, NR6A1, KREMEN1, SLF2, DRAXIN, RASSF8, ANKRD52, HOXA2, WIPF3, PDE4D, CBX8, DACT1, SKIL, ARL6IP5, TCF7, TIMP2, STAG2, ZNF275, SEMA3A, OSTM1, RIMS1, SEC24A, SLC35C1, DENND2C, ESCO1, UBE2J1, EPC1, FLVCR1, NR3C2, MATR3, CNOT6, SIX1, CAMK2D, SCN8A, SYNGR3, USP47, SLC35F1, EBF3, KCTD7, TNIP1, JADE3, FUBP1, PPFIA2, GFPT2, KCNA4, PHF13, WDR7, GRIN2A, GCNT2, PSMD7, CAND1, DGKZ, USP2, DOCK7, EYA2, PRICKLE1, RASAL2, MYO9B, TBL1XR1, RORA, LONRF1, TENM1, FAM43A, ERLIN1, TCF21, EAF1, LOX, DRP2, PCDH20, TNRC6C, SLC29A3, SIK3, NUFIP2, PTGFRN, SYPL1, ASXL3, DPY19L1, CRACD, ANO4, KATNBL1, CSGALNACT1, HOXB3, CACHD1, CBX7, LIN28B, MBOAT1, MBNL3, SIRT1, GUF1, NACC2, CELF3, TNRC6B, CYP24A1, PPID, JARID2, IP6K3, TRPM3, PGM1, CUL9, LIN7C, RBFOX1, ADGRA2, TLCD4, BCL6, COL25A1, CHRM3, MTTP, PKNOX2, ZDHHC20, CHD7, GZF1, RASA1, ZFP36L1, SOCS3, PRCD, ARID1A, GNA13, STX7, CILK1, LHX9, NRBP1, CDK12, MAGI3, FRZB, PARP8, MYBL2, DGKH, CALB2, ZFAND5, ELMO1, LPGAT1, EVI5, TOR1B, ADRA2A, TBC1D15, LMLN, MIER2, PLS1, FGD6, MBD6, CNGB3, TIMP3, PPARGC1B, PCGF5, FRMPD4, FBXL17, LYST, RNF157, SLC4A7, HOXA11, PALM2AKAP2, NUAK1, JAKMIP2, TLL2, INO80D, TRIM23, DAB1, ESPN, EML1, PELI1, ITGA9, LIN28A, SCN1A, IER5, HEPHL1, STXBP5, FRK, YTHDC1, RAP2C, ZNF644, TMEM121B, AKIRIN1, SOCS6, BCL11B, USP37, TENT5C, RAB27B, TMEM245, FOXB1, GSKIP, SLC22A23, SEC14L2, SPAST, IRF4, SEC62, SP4, BECN1, ME1, CEP350, KIF21B, KCTD5, CTTNBP2NL, ATP6V0D1, TRIO, OMG, FUT4, TTLL7, EPB41, STRIP1, DLGAP4, CADM2, NR2F2, PACRGL, ATG5, ABAT, MAPK8, STK39, RAB38, RCOR1, KCTD3, PROM1, FHIP2A, GPER1, NFATC3, NIPAL1, GDNF, BAZ2B, PGCKA1, ZBTB10, MAP3K12, CECR2, AHNAK, CTH, MFSD11, ADAM9, B3GALT6, ZEB2, CHL1, NIBAN1, CHMP2B, SENP5, SATB1, LCLAT1, FAM199X, OVOL2, DCX, BEND3, RIMKLB, SNX10, TNIK, SOBP, EIF5A2, TNRC6A, TENT4B, CCDC178, GAS7, FKBP14, BCOR, TRPM7, PPTC7, YAF2, ACVR1, AIDA, CCNF, TWF1, RPS6KA2, WBP1L, TIMM22, RASGEF1B, IGF1R, PABPC1L2A, NID1, DAGLA, CFL2, LYSMD3, MAN1A2, CCDC117, FOXD1, TRIP12, MTHFD1L, KCTD8, MAGI2, SNX33, CHST12, PRDM1, RAD23B, CYB5B, NOTCH1, BRD10, AMER1, ZSWIM6, SATB2, DENND11, MARCHF4, SCYL3, URM1, WIPF1, RAB32, EDA, PIK3CD, XPO1, POU3F2, QTMAN, VIM, STC1, NOL4L, CPSF6, CBFB, FMC1-LUC7L2, NREP, RFFL, POLR3G, MMD, RNF169, C9orf72, BAHD1, ASB4, KLF14, ITPK1, KIF16B, BNC2, YBX1, CHFR, VIP, IRX4, ZDHHC21, HOXB8, SOS1, DEXI, GXYLT1, PLEKHO2, HYCC1, ELAVL3, SNX29, EPN2, WASHC4, CALU, ABCD2, MFHAS1, CA10, RASA2, PPP1R9A, RAB22A, MEX3B, RNF220, FAM53B, SEC23IP, MKRN3, MIMS2, BZW1, GALNT7, BDNF, AFAP1L2, NF1, UBE2D2, GRAMD2A, ARK2C, PGP, RIMBP2, ZFHX3, DNMT3A, PPP2R1B, FNDC3A, KXD1, PGGT1B, WNT7B, MOSMO, ATF1, PPARGC1A, IRS1, MFSD6, ATP8A2, C8orf44-SGK3, PIGA, DDAH1, MAML1, RNF24, RTN4R, SLC6A15, GNAO1, ELL, ABCA3, LAYN, KMT2A, LNPK, ATOSA, BSN, ANKRA2, CLEC14A, NAV1, ARHGEF6, MARCHF3, PDSS2, RAP1B, CAPZA1, FOXN2, DCUN1D2, FUBP3, ADAMTS9, FKBP3, EVX2, SEC22A, FA2H, FECH, EDC3, STX2, YOD1, CLOCK, NEDD4L, ZBED4, EML4, AP5M1, ELOVL5, HLX, GRHL2, PRUNE2, EVI5L, SLC38A2, BCL9, SRGAP3, ZFC3H1, CPEB4, ZBTB44, SH3PXD2A, SEC61A2, CAPN5, ATP6V0A1, EXTL2, LHX1, PNN, TUBGCP3, ADRB1, SH3RF1, KMT2C, SSBP3, SNX6, CDC37L1, NSD1, ABCB7, DSC2, USP14, NRXN3, ERC2, HERC2, TRIM36, RPRD2, MNT, CELF2, STAC, GID4, GDA, HSPA2, CDYL2, CCPG1, RBM15B, PROSER1, KLHL20, IDE, CACNA1D, ACTR1A, CYB561, TRAF3, BACH1, NAA25, USP49, ZNF746, QKI, PTBP3, UBN1, MLXIP, CHIC1, NFAT5, PCDH17, FOSL2, RAPGEF2, KLF11, EPHB2, WDR82, IRS2, RAB15, DLK1, KDM3A, MMP16, ATXN1, CAMK2N1, ZNF521, ZNF652, STX3, FOXG1, ADAMTS3, PNPLA2, HOXA9, KLF8, SEMA6B, ZNF148, ADARB2, ATP2A2, TMEM135, KIAA0408, ITGA6, ACTC1, MOV10, LRRC8D, MAP3K2, HIC2, PDSS1, GOLGA4, PDE7A, PUM2, USP15, PER2, SEL1L3, NUDT5, VOPP1, MTA1, CYRIA, MECP2, STOX2, SNX18, SH2B3, SCN3A, LRRC17, IER2, SIM1, ARMH3, USP45, SBK1, KIF3A, KLF10, SON, PTP4A1, IPMK, VAV3, CRY2, GRM3, COL13A1, FAM91A1, MAP4K4, COL9A3, TMCC1, USP44, CEP170, CCNE2, ELAVL2, CNTN4, NUP43, UNC5C, FBXO28, ABI3BP, FBXO34, UBE2QL1, JOSD1, SRSF10, FRMD6, DPYSL2, TMEM87A, TDG, MAPKBP1, EDNRB, DESI2, TASP1, BTBD7, BCLAF1, PSME3, SETD5, PANX1, KCNJ12, PCNX2, SGCB, MAST3, ARID4A, FNIP2, KCNJ6, TFDP1, SLC41A2, TSPAN2, VAT1, EED, SMARCD2, PAX9, IL1A, RARB, KCNN3, CPEB2, APBA1, NADK, VCAN, CACNA1C, EPG5, PEAK1, FAM216A, PICALM, ONECUT2, CUL2, CDH13, ZBTB34, DENND5B, DSTYK, FAM124A, PRRX1, B4GALT5, ABL1, CD226, OTUD4, KCNJ3, GRIA2, HOXD11, NLGN1, PPP1R12A, TACC1, PTPN13, VCF1, PIP4K2B, NT5E, PCGF3, NR3C1, ENOX2, SETD1B, EFR3A, ATP6V1C1, PELI2, DCBLD1, POU4F2, YPEL2, LRCH2, RGS17, TENT2, ZFYVE26, TADA2B, EBF2, ZNRF1, AMOT, CSNK1G1, LCOR, SOX4, ARL6IP6, UBE2I, SLC35F4, MID2, JPH4, SKP2, TMEM170B, SLC6A9, AP2A1, FZD3, SURF4, GLUD1, ZIC2, GJA1, PRDM5, HELZ, NCALD, PCDH19, NEDD4, NTNG1, KLF13, SEPTIN8, TBPL1, HIPK2, LRMDA, BNIP3L, UBE2O, GLDC, B3GNT5, CDH20, VAPA, B4GALT6, CRACDL, BCL2L11, KLHL28, CEACAM1, BMP7, TSC22D2, CELF1, DOLPP1, R3HDM1, SLC38A1, AFF4, RNF122, LONRF3, TPM4, LRFN2, FOXP4, ARID3A, CAMK2N2, FST, COQ3, DHX40, FAM110B, CCDC71L, UBE2V2, IFNAR2, SORCS3, AGO1, CBLB, NHS, DDX19B, DIP2B, RUNX2, DLG5, ATP8B1, JDP2, GRM5, ADAM19, RNF213, PHTF2, ST8SIA4, EDNRA, ORC2, CAPN7, FAM13A, FRMPD1, SIX4, NEGR1, SLC5A11, PLXNA1, SEPTIN7, ZNF711, NUS1, ASCC3, CTDSPL2, SPATS2L, RAPH1, CHD5, ESRRG, ATP2B2, SAMD4A, FAM13C, NRG2, E2F7, MARK3, AP3M1, CADPS, CNTN2, KPNA6, LUC7L2, GCLC, MFAP3L, PLXNA2, DMD, DLGAP1, PPP1R18, GMEB1, P4HA1, CHKA, TMED2, HOXA1, VSTM4, RHEBL1, CARF, SNAI1, YTHDF3, CARS1, DNAJC13, VAT1L, SNX30, MBTPS2, BIRC6, PLEKHM3, ATL2, PIN4, KLHL24, PCDH10, ADAM12, EVA1C, SEC23A, KIF1C, PTPN4, G6PC3, TMOD2, NRK, PHF6, PHIP, ELL2, LARP1, E2F3, SLC16A14, ENAH, CEP170B, PLAGL2, NAGPA, MDM4, PHKA2, RAB4B, FBXO45, GATA6, POLE3, AVL9, MICOS10, IKZF2, CCNK, TENM3, NEFM, DDIT4, SOCS1, CHST1, VPS33A, GLI2, ZMYND8, ADRA1D, SALL4, HDAC5, NRP1, RRAD, ADAM11, GIGYF2, ARF4, TRAPPC14, LHX8, FNDC3B, RALGPS1, RASL12, CLCF1, MED12L, RUBCNL, SLC71A1, DDX46, PAX3, RUNX1, NKAIN2, STK10, IFFO2, NDEL1, DCUN1D3, UBE2R2, CCDC43, SIDT2, REV1, DRD1, TBC1D2B, INHBA, GOT2, DIP2C, SH3BGRL, SLC35D3, ROCK2, SLC5A3, AMOTL1, PHLDB2, PRLR, GNAI2, FAM217B, MCF2L, PIK3R2, FTO, RFX6, CELF5, SUSD6, GIGYF1, ZCCHC2, INPP4A, BCL2, DCP2, SGMS2, SEMA6D, PAWR, TIA1, PLEKHA6, FRS2, SLC6A6, AMOTL2, NRG3, EDEM3, ELAVL4, NRBF2, GNAQ, AP4E1, TMEFF1, GABRA5, WWP1, GPR26, TMEM106B, SEPTIN3, REV3L, PSEN2, PPP3CB, RFX3, LPAR3, CANT1, UBE2G1, CBX2, ADAM22, TULP4, HLF, RFX2, FOXO3, MAB21L1, JAG2, TENT5A, FRMD4A, SCAMP1, CSNK2A1, GAREM1, MAP3K1, BLTP3A, GARRE1, SLC9A8, PABPC1L2B, NR5A2, NSG1, SSBP2, CHD1, SPTLC2, AQR, PSD3, SCAF4, BEND4, SPEN, B3GAT1, RASD1, PLCXD3, PLXNC1, ZBTB39, TSPYL4, ZNF704, N4BP2, BRD1, TRPS1, ARL10, PSMD9, MSANTD4, FOXA1, MAN1B1, MYO5A, UNKL, MICU3, NAP1L5, UBN2, DOC2A, ADO, YWHAZ, USP24, AZIN1, RAB11A, HCN1, RAPGEF4, UBE3C, JUNB, SMIM14, NRIP1, LARP4, EFNA3, MAP3K5, GLCCI1, SLC12A6, CLDN19, SLC36A1, CCN4, LARP1B, KHNYN, KIF3C, EPB41L3, PPP6C, WDR70, METTL1, RANBP9, XKR4, SUPT3H, KMT2D, CSNK1A1, CPEB3, ARID5B, MAFG, SEC22C, FBXO42, FGF20, FAF2, TEX2, PXN, BBX, ERG, LRP6, LSM14B
Column: 12872_2020_1520_MOESM1_ESM.xlsx-TargetScan7-Ortholog_of_target_gene
Caption: Additional File 1. Table S1. miR-30-5p-all predicted transcripts

Paper: PMC7238603
